Paper: PMC6368563
Gene lists read by software from the paper's tables and supplementary files (Rummagene). Names were converted to human gene symbols, whatever the organism studied; row order is not kept.

Column: 41467_2019_8666_MOESM5_ESM.xlsx-Sheet1-Unnamed_1
Caption: the Lieber Institute for Brain Development (LIBD) eQTL browser33 (dorsolateral prefrontal cortex, N = 41**2**)  Supplementary Data 2
Genes (111): ALMS1, ANAPC7, ANKRD45, AP3B2, AP5B1, ARL14EP, ARL3, AS3MT, ATG13, ATP6V0D1, B9D1, BTBD1, BUB1B, CD46, CDIP1, CENPE, CHRNA2, CNNM2, CNTN4, CORO7, CPEB1, CSDC2, CUL3, DARS2, DCLK3, DEPDC1B, DHX38, DNAJA3, EMB, ERCC8, FES, FURIN, FUT9, GALNT10, GATAD2A, GLYCTK, GNL3, GPD1L, HACE1, HAPLN4, HEMK1, IGSF9B, IMMP2L, INA, KMT2E, KMT5A, L3HYPDH, L3MBTL2, LIN28B, LRRFIP2, MAN2A1, MANBA, MAU2, MDK, MED8, MEI1, MLH1, MPHOSPH9, MPPED2, MRAP2, MTMR7, NAGA, NAT8, NDFIP2, NDUFAF2, NEK4, NMRAL1, NT5C2, OGFOD2, PACSIN3, PCCB, PEX3, PITPNM2, PLEKHO1, POLR3H, PPM1M, PRMT7, PTPRU, RBM6, RCCD1, REEP2, RERE, RNASEH2C, SAXO2, SEMA3F, SERPINC1, SETD6, SF3B1, SFMBT1, SFXN5, SIPA1, SLC45A1, SLC9B1, SLC9C2, SNAP91, SNORC, SNX32, SPECC1, SRR, TARS2, TKT, TM6SF2, TSNARE1, TSNAXIP1, VASN, VPS37A, WDR17, XPNPEP3, YJEFN3, ZNF14, ZNF823

Column: 41467_2019_8666_MOESM5_ESM.xlsx-Sheet1-Unnamed_2
Caption: the Lieber Institute for Brain Development (LIBD) eQTL browser33 (dorsolateral prefrontal cortex, N = 41**2**)  Supplementary Data 2
Genes (114): ALMS1, ANAPC7, ANKRD45, AP3B2, AP5B1, ARL14EP, ARL3, AS3MT, ATG13, ATP6V0D1, B9D1, BTBD1, BUB1B, CD46, CDIP1, CENPE, CHRNA2, CNNM2, CNTN4, CORO7, CPEB1, CSDC2, CUL3, DARS2, DCLK3, DEPDC1B, DHX38, DNAJA3, EMB, ERCC8, FES, FURIN, FUT9, GALNT10, GATAD2A, GLYCTK, GNL3, GOLGA6L10, GPD1L, HACE1, HAPLN4, HEMK1, IGSF9B, IMMP2L, INA, KMT2E, KMT5A, L3HYPDH, L3MBTL2, LIN28B, LRRFIP2, MAN2A1, MANBA, MAU2, MDK, MED8, MEI1, MLH1, MPHOSPH9, MPPED2, MRAP2, MTMR7, MUSTN1, NAGA, NAT8, NDFIP2, NDUFAF2, NEK4, NMRAL1, NT5C2, OGFOD2, PACSIN3, PAK6, PCCB, PEX3, PITPNM2, PLEKHO1, POLR3H, PPM1M, PRMT7, PTPRU, RBM6, RCCD1, REEP2, RERE, RNASEH2C, SAXO2, SEMA3F, SERPINC1, SETD6, SF3B1, SFMBT1, SFXN5, SIPA1, SLC45A1, SLC9B1, SLC9C2, SNAP91, SNORC, SNX32, SPECC1, SRR, TARS2, TKT, TM6SF2, TSNARE1, TSNAXIP1, VASN, VPS37A, WDR17, XPNPEP3, YJEFN3, ZNF14, ZNF823

Column: 41467_2019_8666_MOESM7_ESM.xlsx-Sheet1-Unnamed_1
Caption: brain tissues in three independent brain eQTL datasets, including CMC35, LIBD eQTL browser33 and GTEx**4**  Supplementary Data 4
Genes (162): ABCB6, ALG12, ALKBH5, ANAPC7, ANKHD1-EIF4EBP3, ANKRD42, ARL3, ATG9A, ATPAF2, BDH2, BORCS7, BTN3A3, BUB1B, C4A, C6orf163, CCDC90B, CD14, CDIP1, CENPE, CENPM, CFAP65, CHRNA5, CILP2, CISD2, CLCN3, CNNM2, CNPPD1, CORO7, CPNE7, CPT1C, CREB1, CSDC2, CTSS, CYP2D6, DNAJA3, DOC2A, DRC3, DRC4, DRG2, DSTYK, EMB, ERI1, FAM114A2, FAM167A, FTCDNL1, FUT9, GALNT10, GATAD2A, GLT8D1, GNL3, GOLGA6L4, GSDME, HARS1, HLA-C, HMOX2, HYAL3, HYKK, IK, INA, INO80E, IQANK1, IRF3, ITIH4, KLC1, MAIP1, MANBA, MAPK3, MAU2, MEI1, METTL21A, MGRN1, MOV10L1, MSRA, MYO15A, NAGA, NDUFA2, NEK4, NMB, NMRAL1, NT5C2, PALS2, PAM16, PCDHA1, PCDHA10, PCDHA12, PCDHA13, PCDHA2, PCDHA3, PCDHA4, PCDHA7, PCDHA8, PCDHA9, PCDHAC2, PCDHB3, PCDHB9, PEX3, PHETA2, PLEKHO1, POLG, POLR3H, PPM1M, PPP1R13B, PRMT7, PRR12, PSMA4, RANBP10, RBBP5, RBM6, REEP2, RERE, RETREG2, RLBP1, SACK1H, SDCCAG8, SEMA3F, SEPTIN10, SFMBT1, SLC45A1, SLC47A1, SLC9B1, SLCO4C1, SLX1A, SMDT1, SMIM45, SMIM8, SNORC, SOWAHC, SPATA33, SPECC1, SPIRE2, SRA1, SRR, TARS2, TBX6, TKT, TM6SF2, TMCC2, TMCO6, TMEM219, TMEM81, TNKS, TOM1L2, TSNAXIP1, TYW5, USP22, VARS2, VASN, WBP2NL, WDR55, WDR73, XKR6, YJEFN3, YPEL3, ZBED4, ZFAND2B, ZKSCAN8, ZMAT2, ZNF14, ZSCAN2, ZSCAN23, ZSCAN31, ZSCAN9

Column: 41467_2019_8666_MOESM7_ESM.xlsx-Sheet1-Unnamed_2
Caption: brain tissues in three independent brain eQTL datasets, including CMC35, LIBD eQTL browser33 and GTEx**4**  Supplementary Data 4
Genes (164): ABCB6, ALG12, ALKBH5, ANAPC7, ANKHD1-EIF4EBP3, ANKRD42, ARL3, ATG9A, ATPAF2, BDH2, BORCS7, BTN3A3, BUB1B, C4A, C6orf163, CCDC90B, CD14, CDIP1, CENPE, CENPM, CFAP206, CFAP65, CHRNA5, CILP2, CISD2, CLCN3, CNNM2, CNPPD1, CORO7, CPNE7, CPT1C, CREB1, CSDC2, CTSS, CYP2D6, CYP2D7, DNAJA3, DOC2A, DRC3, DRC4, DRG2, DSTYK, EMB, ERI1, FAM114A2, FAM167A, FTCDNL1, FUT9, GALNT10, GATAD2A, GLT8D1, GNL3, GOLGA6L4, GSDME, HARS1, HLA-C, HMOX2, HYAL3, HYKK, IK, INA, INO80E, IQANK1, IRF3, ITIH4, KLC1, MANBA, MAPK3, MAU2, MEI1, METTL21A, MGRN1, MOV10L1, MSRA, MUSTN1, MYO15A, NAGA, NDUFA2, NEK4, NMB, NMRAL1, NT5C2, PAK6, PAM16, PCDHA1, PCDHA10, PCDHA12, PCDHA13, PCDHA2, PCDHA3, PCDHA4, PCDHA7, PCDHA8, PCDHA9, PCDHAC2, PCDHB3, PCDHB9, PEX3, PHETA2, PLEKHO1, POLG, POLR3H, PPM1M, PPP1R13B, PRMT7, PRR12, PSMA4, RANBP10, RBBP5, RBM6, REEP2, RERE, RETREG2, RLBP1, SACK1H, SDCCAG8, SEMA3F, SEPTIN10, SFMBT1, SLC45A1, SLC47A1, SLC9B1, SLCO4C1, SLX1A, SMDT1, SMIM45, SMIM8, SNORC, SOWAHC, SPATA33, SPECC1, SPIRE2, SRA1, SRR, TARS2, TBX6, TKT, TM6SF2, TMCC2, TMCO6, TMEM219, TMEM81, TNKS, TOM1L2, TSNAXIP1, TYW5, USP22, VARS2, VASN, WBP2NL, WDR55, WDR73, XKR6, YJEFN3, YPEL3, ZBED4, ZFAND2B, ZKSCAN8, ZMAT2, ZNF14, ZSCAN2, ZSCAN23, ZSCAN31, ZSCAN9

Column: 41467_2019_8666_MOESM8_ESM.xlsx-Sheet1-Unnamed_3
Caption: all genes in close physical proximity (e.g., ±2 Mb) are listed in Supplementary Data **5**  Supplementary Data 5
Genes (133): ALDH2, ALG12, ALKBH5, ANAPC7, ANKHD1-EIF4EBP3, ANKRD42, ARL3, ATPAF2, B9D1, BDH2, C6orf163, CBX3, CCDC90B, CCDC92, CD14, CDIP1, CENPE, CFAP206, CISD2, CLCN3, CNPPD1, CORO7, CPNE7, CREB1, CRELD2, CSDC2, CTSB, CTSS, DGUOK, DNAJA3, DNAJC18, DNAJC19, DRC4, DRG2, ERI1, ERRFI1, FAM114A2, FAM167A, FANCA, FTCDNL1, GALNT10, GLT8D1, GOLGA6L4, GPN1, HARS2, HECTD4, HEMK1, HIVEP2, HYKK, IK, ISOC1, KDM3B, KLC1, KNSTRN, LRRC55, METTL21A, MFHAS1, MPHOSPH9, MSRA, MTRFR, NAGA, NDUFA2, NEK4, NISCH, NME5, NMRAL1, NPRL2, P4HTM, PEX3, PFDN1, PHACTR2, PLCB2, PLEKHG5, POLG, POLR3H, PPM1M, PPP1R13B, PRMT7, PSMA4, RANBP10, RBBP5, REEP2, RELL2, RERE, RHCG, RLBP1, RPL29, SATB2, SFMBT1, SLC35F6, SLC45A1, SLC4A1AP, SLC9B1, SLCO4C1, SMCR8, SMIM45, SMIM8, SNORC, SNU13, SOWAHC, SPATA2L, SPATA33, SPECC1, SPG7, SPIRE2, TCTN1, TFAP4, TMCC2, TMEM81, TNKS, TOM1L2, TOP3A, TRMT61B, TSNAXIP1, TYW5, ULK2, USP22, VAMP3, VASN, WBP2NL, WDR54, WDR55, WDR82, XKR6, XRCC6, ZC3H7B, ZKSCAN8, ZMAT2, ZNF500, ZSCAN16, ZSCAN2, ZSCAN23, ZSCAN9

Column: 41467_2019_8666_MOESM6_ESM.xlsx-Sheet1-Unnamed_5
Caption: Through annotating 2**3**  Supplementary Data 3
Genes (80): ADGRV1, AIG1, ALG12, ANKRD11, BCL11B, BCL2L12, BRD1, C2orf69, CACNA1I, CCDC90B, CCT7, CDK2AP1, CHRNA3, CLCN3, CNTN2, CRELD2, DCP1A, DNAJA3, DOC2A, DPEP1, DPYD, DRC3, DRG2, DSTYK, EFR3B, EYS, FOXO3, FOXP1, FTCDNL1, FUT9, FXR1, FYN, GALNT10, GATAD2A, GSDME, HMOX2, HYAL1, ITIH3, MAGI2, MANBA, METTL21A, MSRA, MTRFR, NDUFA2, NDUFA6, NGEF, NT5C2, PCDHA4, PLCB2, PLEKHO1, POLG, PROX1, PSD3, RAB11FIP5, RBKS, REEP2, RERE, RETREG2, SACK1H, SDCCAG8, SEPTIN10, SEPTIN3, SLC9B2, SLCO6A1, SMDT1, SMG6, SMPD3, SPATS2L, SPECC1, SUFU, TBC1D5, TCF20, TKT, TNKS, TRAPPC3, TTC12, UBE2D3, VPS45, YWHAE, ZBED4

Column: 41467_2019_8666_MOESM6_ESM.xlsx-Sheet1-Unnamed_6
Caption: Through annotating 2**3**  Supplementary Data 3
Genes (19): CTCF, ELF1, EP300, EZH2, FOXP2, GATA2, GATA3, MAX, NFIC, PBX3, POLR2A, RAD21, REST, SMC3, TAF1, TCF12, TEAD4, USF1, YY1
